Paper: PMC8421569
Gene lists read by software from the paper's tables and supplementary files (Rummagene). Names were converted to human gene symbols, whatever the organism studied; row order is not kept.

Column: fmolb-08-711227.nxml--Protein
Caption: Mitochondria need copper mainly for complex IV (COX) and SOD1 among other proteins (**Table 1**)  Copper binding and copper-dependent proteins key for the mitochondrial homeostasisCu/Zn SOD (SOD1)Cytochrome c oxidase (COX)COX17PIC2MRS3SCO1SCO2COA6MIA40PARK7
Genes (6): SCO2 COA6 COX17 CHCHD4 SCO1 PARK7
